Paper: PMC7247616
Source: Rummagene, which extracts columns of genes from supplementary tables. Genes are given as human symbols even where the study used another organism, and not in the table's order.

Column: v1.xml--Gene_name
Genes (11): ABL1, ACTB, B2M, CBX6, CBX7, CBX8, CDK6, HOXA9, MYB, RUNX2, RUNX3
